Paper: PMC6888741
Gene lists read by software from the paper's tables and supplementary files (Rummagene). Names were converted to human gene symbols, whatever the organism studied; row order is not kept.

Column: main.nxml--Tumor_suppressive
Caption: of the tumor suppressive or oncogenic function of these DUBs can be found in **Table 1**  Functional relevance of deubiquitinating enzymes in tumor-suppression or oncogenesisCYLDBAP1USP2AOncogenicUSP6OTU-A20USP9XUSP22USP3USP21USP1
Genes (8): USP21 USP22 USP3 USP1 BAP1 CYLD USP6 USP9X
